Source: Rummagene, which extracts columns of genes from supplementary tables. Genes are given as human symbols even where the study used another organism, and not in the table's order.

Genes (5): AKT2 INSR PIK3R1 PTPN1 STAT1
Column: boe-16-3-1090.nxml-Table_2-Chemical_composition

Paper: PMC11919358
